Paper: PMC12432156
Source: Rummagene, which extracts columns of genes from supplementary tables. Genes are given as human symbols even where the study used another organism, and not in the table's order.

Column: 41467_2025_63688_MOESM8_ESM.xlsx-SupplementaryTable_Fig8B-name; 41467_2025_63688_MOESM8_ESM.xlsx-SupplementaryTable_Fig8B-genename; 41467_2025_63688_MOESM12_ESM.xlsx-Figure8b-name; 41467_2025_63688_MOESM12_ESM.xlsx-Figure8b-genename
Genes (60): GRB7, CCND2, NF1, ARL1, CYB5R1, HNRNPH3, ATIC, RHCG, APC, ERBB2, PLCB4, TBC1D30, KCNH2, SPAST, UBAC1, MLH1, FBP1, BRAF, HS3ST3A1, GFPT1, HKDC1, TSPAN4, AADAC, EFHD1, ABCB1, CLIC3, LYPD3, IL27RA, KRT16, FILIP1L, GSDMD, SMARCA4, MAST3, ADCY6, PTEN, PXDN, PODXL, KMO, EGFR, SPRY2, MSH2, PIK3CA, BRCA2, SSH3, TGFBR3, TSC1, STK39, NRAS, AMPD3, PPP1R13L, CDH1, TP53, TES, MXRA8, MMP14, RB1, SLIT2, CTNNB1, CDC6, ADD2

Column: 41467_2025_63688_MOESM12_ESM.xlsx-Figure4b-name
Genes (13): SDCCAG8, GGCX, ATRX, IDH2, PIK3CA, IDH1, AZU1, HIVEP3, PAPOLA, RELN, COL6A3, EGFR, CIC
